Paper: PMC9175362
Gene lists read by software from the paper's tables and supplementary files (Rummagene). Names were converted to human gene symbols, whatever the organism studied; row order is not kept.

Column: 12864_2022_8552_MOESM11_ESM.xlsx-Sheet1-Unnamed_1
Caption: as an internal reference. The primers used for RT–PCR are listed in Additional file **11**  Additional file 11: Table S7. Sequence of primers
Genes (8): BMP2, FGF5, HOXC13, IGF2, KRT14, MX2, SFRP2, TRPV6
